Paper: PMC12615602
Gene lists read by software from the paper's tables and supplementary files (Rummagene). Names were converted to human gene symbols, whatever the organism studied; row order is not kept.

Column: 41467_2025_65098_MOESM4_ESM.xlsx-Fig_6f-Figure_6f
Genes (26): BAX CASP3 TNFRSF10A FASLG TNFRSF10D IFNG TNFSF10 BID TNFRSF21 BCL2L1 NFKB1 FAS IL1A TNF TP53 TNFRSF9 BCL2 CFLAR NFKBIA TNFSF15 IL1B TNFRSF1B TNFRSF10B TNFRSF1A CASP8 IL6

Column: 41467_2025_65098_MOESM4_ESM.xlsx-Fig_S1d-Fig_S1d
Genes (10): IL4 CXCL10 CCL2 IL27 CCL5 IL5 CCL7 IL13 IL22 IL2

Column: 41467_2025_65098_MOESM4_ESM.xlsx-Fig_S4a-Fig_S4a
Genes (11): IL9 CCL5 CXCL10 CCL2 IL4 IL22 IL27 CCL7 IL13 IL5 IL2
